Paper: PMC9442970
Source: Rummagene, which extracts columns of genes from supplementary tables. Genes are given as human symbols even where the study used another organism, and not in the table's order.

Column: 12859_2022_4908_MOESM2_ESM.xlsx-WeaklyCharacterizedGenes-ID
Caption: for genes that are not well-characterized based on the guilt-by-association or guild-by-rewiring principle [51, 5**2**]  Additional file 2: Analysis of weakly characterized genes
Genes (52): GARIN1B KLHL34 MAGEB16 RIIAD1 CCDC171 RSPH10B DYNLT5 SCGB1D4 MAGEB18 MAGEB2 SPANXN2 CRYBG1 GARIN5A PRR23B SEC14L6 LEKR1 SPANXN5 ZBED11 GARIN4 ERICH6B PRR23A RSPH10B2 PROSER1 CNBD1 LY75-CD302 KLHL30 SPANXN4 DNAJB7 N4BP2L1 MORN1 FAM78A SAMD10 SPDYE3 MAGEB3 CNPY1 ATXN7L2 RWDD2A PEX39 KRTAP20-3 FMR1NB PRR23C RFPL4B SLFNL1 GARIN3 MORN3 SPANXN1 FHAD1 SPANXN3 FAM107B CFAP97 SEC14L5 GARIN2

Column: 12859_2022_4908_MOESM4_ESM.xlsx-Regulators_TF-regulator_name
Caption: dynamic response of genes towards a stimulus or condition as selection criteria (Additional file **4**)  Additional file 4: Activity based module analysis
Genes (419): SMAD1 PBX2 ELK1 KLF10 TCF7L1 TLX3 NFKB1 ERG MAFB FOXM1 MECOM HNF4G YY1 GATA4 NFIB PLSCR1 SREBF2 TCFL5 NR4A3 ZNF322 POU5F1 HLX ZKSCAN1 HIF3A TBX2 TWIST2 NR1I2 GATA2 MAFF TEAD2 SREBF1 NR2E3 TP53 E2F4 PAX5 REL NR4A2 LYL1 E2F3 IKZF1 ESR2 MNT DACH2 FOXK2 ZNF202 SOX8 MZF1 POU1F1 MITF ZNF592 HOXA13 BHLHE40 E2F2 ETV6 ZBED1 ZNF384 PBX1 TGIF2 RARG TBX21 SMAD5 ZBTB33 NR5A1 RBPJ MAFG MAF HOXA10 NANOG SOX9 ETV1 NR2C2 TP63 ZHX2 HLF PAX6 ZNF224 LHX2 HOXC8 REST TGIF1 ATF3 GABPA IRF4 FOXJ2 POU6F2 TBXT SALL4 GRHL3 CREB5 RARA NFYB ELK4 POU4F2 NR2F6 IRF6 PBX3 SP2 MXD1 ATF6 MYF6 CREB1 E2F8 ZBTB7A MXI1 ESR1 HOXD10 CTCF ERF TFAP2C TBX3 ZNF217 CDX1 THAP1 NR1H4 POU2F2 NR1D1 ATF6B EGR2 ZNF83 STAT6 ZNF639 ZNF584 NRF1 SPDEF SNAI2 AR HOXB1 MAZ GRHL2 CLOCK FOXA2 ETV3 ZNF740 SPIB CEBPB E2F6 NPAS2 FOXL2 HES5 KLF2 THAP11 KLF5 RREB1 HNF1B EMX2 NFKB2 RFX1 DEAF1 NR2F2 ESRRA MAX LMX1A ETV4 TFAP4 PPARG SMAD3 NFATC4 MYF5 PPARD ATF4 CEBPE HIF1A RFX2 RXRA SATB1 HIC1 HOXB6 SRF BMAL2 POU2F1 NR2F1 IRF2 WT1 XBP1 NKX2-1 LEF1 NFE2 ELK3 KLF13 LRRFIP1 ZNF143 HNF1A MYC ASCL1 RUNX2 STAT5A PITX2 PRDM1 SIX2 NR4A1 TFAP2A MYCN SP3 RELB SOX10 DUX4 EPAS1 MEF2D FOSL2 CREB3L1 ELF5 OLIG1 ZNF589 ATF2 KLF9 RORB BACH2 NKX3-1 RUNX1 MYB PLAGL1 ARNT ESRRG HSF2 HOXC11 NFIA E2F1 FLI1 KLF12 NR2E1 IRF5 EMX1 FOXA1 GFI1B HEY1 YY2 DMTF1 RELA NR1H3 VEZF1 SMAD4 FOXA3 NEUROG3 ZFX PAX8 NR3C1 ZNF644 AHR NEUROD1 SP100 BATF BACH1 SIX1 SOX2 FOXP2 USF1 GATA6 BCL6 SKIL MYT1 SIX5 RORA STAT1 MEF2A SOX4 RFX5 GLI2 MYT1L NFE2L1 PROX1 PAX2 ENO1 KLF1 TEAD1 RUNX3 EN1 ELF3 MYOG IRF9 CEBPD FOXO1 STAT5B RORC TAL1 GATA3 PDX1 HINFP VDR NFATC1 STAT2 PBX4 E2F7 FOXP1 ZBTB7B ATF7 ETS1 NKX2-5 CUX1 PURA BCL11A FOXO4 FOXK1 ADNP RXRG DDIT3 PHOX2A THRA HOXD3 RARB RXRB POU3F2 ATF1 CDX2 NFATC3 FOXO3 HHEX ELF1 HNF4A CREB3 TCF7L2 GATA1 STAT3 PPARA ZNF263 JUNB ZNF165 SOX13 ZNF24 NFE2L2 TEAD4 FOXD3 ETV5 ASCL2 NFYA TWIST1 CREBRF FOXP3 GLI1 JUN ZHX1 HES1 TCF12 CEBPG MEF2C THRB CREM MAFK HOXA9 NR3C2 HOXB8 OTX2 ZBTB11 EOMES TCF7 ATOH1 ZNF148 ETS2 PAX3 POU4F3 NR5A2 ZEB2 SKI PAX1 NFAT5 HOXB13 FOXS1 SP4 MEIS1 EGR1 HOXD8 STAT4 SPI1 TFDP1 PGR MYBL2 FOS ONECUT1 IRF8 TFCP2 SMAD2 NR1H2 ZBTB4 BHLHE22 NRL TCF3 NFATC2 MSC JUND KLF6 CEBPA GFI1 NR2C1 ZBTB16 IRF7 HSF1 SOX6 NFIC SNAI1 SP1 HEY2 MEOX2 ELF4 FOSB EBF1 TCF4 PITX1 E2F5 CTCFL MEIS2 TFAP2B IRF1 ELF2 ZEB1 TLX1 INSM1 USF2 MAFA SOX11 BMAL1 DLX5 IRF3 MYOD1 POU2F3 KLF4 FOSL1 NPAS1 TP73 HBP1 PKNOX1

Column: 12859_2022_4908_MOESM4_ESM.xlsx-ALL_2896-Unnamed_1
Caption: dynamic response of genes towards a stimulus or condition as selection criteria (Additional file **4**)  Additional file 4: Activity based module analysis
Genes (23): FOS P4HB AR EGR1 EPAS1 BCR FOXP1 P4HA2 FOXP3 RELA ESR1 ATG9A STAT1 TP53 SUN2 MITF HIF1A E2F1 HECTD1 TPD52 ULK1 STAT3 E2F4

Column: 12859_2022_4908_MOESM4_ESM.xlsx-ALL_2896-Unnamed_7
Caption: dynamic response of genes towards a stimulus or condition as selection criteria (Additional file **4**)  Additional file 4: Activity based module analysis
Genes (15): ESR1 FOS TP53 E2F1 FOXP3 HIF1A EGR1 FOXP1 MITF STAT1 STAT3 RELA AR EPAS1 E2F4

Column: 12859_2022_4908_MOESM4_ESM.xlsx-COR_347-Unnamed_7
Caption: dynamic response of genes towards a stimulus or condition as selection criteria (Additional file **4**)  Additional file 4: Activity based module analysis
Genes (15): FOS EGR1 ESR1 EPAS1 TFAP2C CEBPA MYC HIF1A E2F4 ETS1 AR SP1 JUN TFAP2A FOXP3

Column: 12859_2022_4908_MOESM4_ESM.xlsx-ALL_2093-Analysis_of_module_ALL_2093
Caption: dynamic response of genes towards a stimulus or condition as selection criteria (Additional file **4**)  Additional file 4: Activity based module analysis
Genes (20): HK1 SP1 PPARA ETS1 TF AR HK2 FAS MYC FN1 TFAP2A STAT1 PFKP ARNT CDH1 SREBF1 PGK1 KLF4 PFKFB3 HMOX1

Column: 12859_2022_4908_MOESM4_ESM.xlsx-ALL_2093-Unnamed_1
Caption: dynamic response of genes towards a stimulus or condition as selection criteria (Additional file **4**)  Additional file 4: Activity based module analysis
Genes (39): AR PPARA STAT1 EPAS1 HMOX1 EGR1 FOXA1 ETS1 RELA PGK1 TFAP2C SREBF1 HIF1A TP53 PFKFB3 FOXP3 E2F1 SP1 HNF4A FN1 PFKP CDH1 NFKB1 TFAP2A E2F4 CEBPA HK1 MYC ESR1 HK2 GATA3 ARNT FOS JUN FAS STAT3 MITF KLF4 BCR

Column: 12859_2022_4908_MOESM4_ESM.xlsx-ALL_2093-Unnamed_7
Caption: dynamic response of genes towards a stimulus or condition as selection criteria (Additional file **4**)  Additional file 4: Activity based module analysis
Genes (26): STAT3 SP1 MITF TFAP2C E2F4 JUN KLF4 NFKB1 FOXP3 CEBPA MYC GATA3 ETS1 AR HIF1A TP53 EPAS1 ESR1 FOXA1 EGR1 FOS TFAP2A E2F1 RELA HNF4A STAT1

Column: 12859_2022_4908_MOESM3_ESM.xlsx-Regulators_TF-regulator_name
Caption: least one enrichment for a GO term containing the ‘hypoxia’ key word (Additional file **3**)  Additional file 3: GO term based module analysis
Genes (426): ETV3 DBP CEBPE MECOM PROX1 POU6F2 FOXJ2 GATA2 NR2C2 PAX1 RORB ERF RELB DDIT3 ZBTB7B TEAD4 NPAS2 HIF1A SPDEF PAX2 ZFX NR3C2 E2F1 HHEX HIC1 HOXB13 FOS HNF4A MYF6 REST NEUROD1 SP2 ELF3 FOXO3 MYF5 GATA1 ESR2 NFATC2 CDX1 PAX8 GLI3 ZNF417 MYOD1 TBXT RORA ZNF189 NR4A3 POU2F2 MXI1 JUN FOXP2 JUNB BHLHE40 LEF1 NFIB CREB3 ENO1 MYC ATF7 ESRRA FOXA3 SMAD2 STAT5A TP63 NR2C1 AR ZNF671 ZNF83 NKX2-1 SPIB POU4F2 KLF6 E2F7 THRB CUX1 BCL11A NR1I2 VDR NFAT5 ESR1 ZNF419 PDX1 SOX13 E2F8 GLI2 HLX HOXB7 SKI TBX2 BATF ATF1 MYB ATF4 EHF TBX3 SOX10 ZHX1 IRF6 RFX5 MAFA PPARA INSM1 NFATC3 ZNF263 ZNF644 ZEB2 HNF1A SMAD5 PPARG E4F1 SREBF1 CEBPA EGR2 BCL6 ESRRG SNAI1 WT1 E2F2 KLF1 KLF10 HES5 POU2F3 HBP1 FOXP1 MAZ SMAD3 RUNX3 NR3C1 ZNF16 ZNF184 IRF1 OTX2 ATF3 ELK4 MAF E2F3 PATZ1 FOXA1 TWIST1 TFDP1 RORC AHR NR5A1 PGR HOXA10 NR5A2 EPAS1 KLF5 MITF TCF4 GFI1B ZC3H8 DUX4 ZBTB7A NKX3-1 NR2E1 FOXM1 NFE2 SOX4 PITX1 SIX2 SKIL PBX2 RARG NFIC CEBPB ZNF384 ATF6 FOSB NFYA NR1H2 MAFB ZBTB33 SP7 GRHL3 PITX2 ZIC1 ZBTB11 BHLHE22 TAL1 FOSL2 TFAP2A EBF1 ZSCAN18 FOXP3 KLF4 FOXK2 THAP1 PAX5 TLX3 NR2F2 ETV1 RXRA TCF7L1 THAP11 RUNX1 MZF1 CREB1 TWIST2 GRHL2 CEBPG HLF TGIF2 PRDM1 HEY1 MSC SP4 OLIG1 GLI1 JUND MEF2C GABPA ETV6 MEF2A E2F5 ELF4 ZEB1 KLF8 CREB3L1 NR4A1 TEF MAFK ELK3 BMAL1 HIF3A NPAS1 NFATC1 TEAD1 HES1 USF2 MAFF FOXO4 TEAD2 TLX1 IRF8 TCF7 NFATC4 NFIA ASCL1 HOXD8 SNAI2 DMTF1 ZNF639 TBX5 TCF7L2 HSF1 HINFP HSF2 XBP1 SMAD1 GFI1 SP100 POU3F2 FOXJ3 ZNF165 STAT2 ZNF135 TFCP2 TCFL5 RFX1 SOX9 SOX2 KLF12 STAT3 ZNF398 LRRFIP1 YY2 ELF5 RXRG HNF1B ZKSCAN1 ATF2 ELF1 ZBTB4 HOXA9 ETS1 ZBTB16 MNT STAT5B BACH1 PURA MAFG USF1 NR1D1 ETV5 LHX2 SPI1 STAT1 TP73 TCF12 NKX2-5 ZNF740 PKNOX1 STAT4 NEUROG3 GATA6 ZNF382 SMAD4 RARA IRF3 PPARD YY1 POU5F1 THRA CREM VEZF1 HOXB8 HOXB6 DLX5 ZNF584 PBX3 ATF6B IRF9 RUNX2 TFAP2B RARB HOXA5 SIX5 ZBED1 ZIC2 IKZF1 PAX6 CREB5 BACH2 IRF7 RFX2 TCF3 ERG E2F6 MEF2D HEY2 ZNF134 EGR1 NR1H4 NR4A2 MEIS2 LBX1 TP53 SREBF2 NEUROD2 SOX6 CTCFL ARNT SP3 RELA KLF9 FOXL2 HOXA13 HOXD3 MYT1L NANOG FOXA2 DMRTA1 NFE2L1 REL STAT6 EMX1 IRF4 HOXD1 ETV4 ZNF143 SIX1 ZNF217 NRF1 SALL4 PLAGL1 NR2F1 TFAP2C MAX ATOH1 NR2E3 ASCL2 IRF5 CDX2 FOXO1 PBX1 FOSL1 GATA3 NFYB KLF13 ZNF304 NFKB1 SP1 NFX1 MYCN LYL1 GATA4 HOXD10 ZNF274 KLF3 ETS2 MYBL2 HOXB1 NR2F6 CTCF SRF PBX4 EGR3 HNF4G MYOG MEIS1 RBPJ ZSCAN9 POU2F1 BMAL2 CEBPD MEOX2 ZHX2 TFAP4 ONECUT1 NFE2L2 ZNF148 RXRB NR1H3 TBX21 NRL IRF2 CLOCK ELK1 NFKB2 FLI1 SOX11 E2F4 PAX3 FOXS1 SATB1

Column: 12859_2022_4908_MOESM3_ESM.xlsx-ALL_1753-Unnamed_7
Caption: least one enrichment for a GO term containing the ‘hypoxia’ key word (Additional file **3**)  Additional file 3: GO term based module analysis
Genes (12): MITF AR EPAS1 EGR1 FOXP3 HIF1A RELA SP1 CEBPA TP53 ETS1 MYC

Column: 12859_2022_4908_MOESM3_ESM.xlsx-COM_256-Unnamed_1
Caption: least one enrichment for a GO term containing the ‘hypoxia’ key word (Additional file **3**)  Additional file 3: GO term based module analysis
Genes (24): PLOD2 P3H2 COLGALT1 HIF1A P4HA1 ESR1 CTCF E2F4 GATA3 MITF PLOD1 CEBPA ARNT P3H1 EGLN3 FOXP3 PLOD3 EPAS1 EGLN1 FOXA1 P4HA3 P4HA2 AR EGLN2

Column: 12859_2022_4908_MOESM3_ESM.xlsx-COM_256-Unnamed_7
Caption: least one enrichment for a GO term containing the ‘hypoxia’ key word (Additional file **3**)  Additional file 3: GO term based module analysis
Genes (12): E2F4 MITF GATA3 CTCF FOXA1 ARNT EPAS1 AR ESR1 HIF1A FOXP3 CEBPA

Column: 12859_2022_4908_MOESM3_ESM.xlsx-ALL_2269-Analysis_of_module_ALL_2269
Caption: least one enrichment for a GO term containing the ‘hypoxia’ key word (Additional file **3**)  Additional file 3: GO term based module analysis
Genes (11): PPARG TF THRSP PPARA SLC25A20 POU2F1 LPL CPT1B CPT1A MID1IP1 PPARD

Column: 12859_2022_4908_MOESM3_ESM.xlsx-ALL_2269-Unnamed_1
Caption: least one enrichment for a GO term containing the ‘hypoxia’ key word (Additional file **3**)  Additional file 3: GO term based module analysis
Genes (19): THRSP CPT1A JUN E2F1 MID1IP1 PPARD SLC25A20 FOS PPARG AR STAT1 FOXP3 ESR1 LPL POU2F1 RELA PPARA CPT1B BCR

Column: 12859_2022_4908_MOESM3_ESM.xlsx-ALL_2269-Unnamed_8
Caption: least one enrichment for a GO term containing the ‘hypoxia’ key word (Additional file **3**)  Additional file 3: GO term based module analysis
Genes (10): FOS PPARA STAT1 FOXP3 PPARG ESR1 RELA E2F1 AR JUN

Column: 12859_2022_4908_MOESM5_ESM.xlsx-Abbreviation_Gene_Names-Additional_file_5
Caption: Additional file 5: Abbreviations of gene names
Genes (27): EPAS1 SPAG4 CNBD1 PFKFB3 STAT1 PPARD P4HA1 PPARG ERICH6B CPD CPT1B EGLN3 KLF4 PPARA PROSER1 RIIAD1 BAX FN1 CPT1A AR LEKR1 HK2 P4HB HIF1A RORA SP1 BBC3
